Paper: PMC10826908
Source: Rummagene, which extracts columns of genes from supplementary tables. Genes are given as human symbols even where the study used another organism, and not in the table's order.

Column: ibj-27-375.nxml-Table_1-Gene_names
Genes (34): IKBKG, CAMK2D, EGLN3, TARDBP, MARCHF7, GRB2, ARRB2, RIPK4, KEAP1, ICE2, HNRNPR, SUMO2, MT-ND2, MAPK14, GRAMD1A, USP28, VCF1, ACTR2, BRD8, PTPN11, SQSTM1, MTOR, TPGS2, VCAM1, SYNCRIP, MAPT, PRKRA, INSR, TP53, PRKCZ, JAK1, SNW1, CDK13, RICTOR

Column: ibj-27-375-s001.pdf-0-NLN
Genes (15): USP28, DMXL2, CEACAM1, TP53, GRAMD1A, HP, FBXO9, WSB1, SUMO2, SSBP3, DLGAP4, ARHGAP26, C1QA, RORA, SYTL2

Column: ibj-27-375-s001.pdf-0-MAPK14
Genes (16): XPO7, UBE2D2, PTGS2, DCUN1D1, PRKRA, ZBTB38, PHC2, MAPT, TP53, ARRB2, SEM1, MCMBP, ICE2, TOP1, KEAP1, TARDBP

Column: ibj-27-375-s001.pdf-0-GRAMD2B
Genes (16): JAK1, RICTOR, CDC50A, SNW1, MAPT, PTPN11, TP53, SYNCRIP, TNFRSF1A, SQSTM1, PRKRA, TARDBP, HNRNPR, SUMO2, MTOR, GRB2

Column: ibj-27-375-s001.pdf-0-TARDBP
Genes (7): RIPK4, TPGS2, ACTR2, CDK13, GRAMD1A, SNW1, GRB2

Column: ibj-27-375-s001.pdf-1-10
Genes (25): MKNK1, LTN1, RAD21, FGFR1OP2, SQSTM1, HTATSF1, XPO7, MCMBP, LMO2, JAK1, CDK13, CAMK2D, PRKRA, SYNCRIP, BRD8, HNRNPR, TGFBR3, DCUN1D1, CLINT1, ACTR2, ZBTB38, PTGS2, RICTOR, PSMF1, CEP55

Column: ibj-27-375-s001.pdf-1-10_betweenness
Genes (25): HNRNPR, CLINT1, VCF1, CAMK2D, LTN1, GRAMD1A, CDK13, SQSTM1, TIRAP, PSMF1, RAD21, RICTOR, SYNCRIP, ACTR2, MT-ND2, SNW1, JAK1, MKNK1, SUMO2, LMO2, IKBKG, BRD8, TPGS2, MTOR, FGFR1OP2

Column: ibj-27-375-s001.pdf-1-10_closeness
Genes (26): SRC, MT-ND2, CDC42, ACVR1, EWSR1, UBXN2B, TIMMDC1, PGGHG, GABRE, SLC25A36, FNTB, CTBP1, TTLL1, PTN, MCOLN3, UBXN6, TPGS2, CSTPP1, KLF12, CDC42SE1, VCP, NDUFA11, PAXIP1, VCF1, GRAMD1A, PITHD1

Column: ibj-27-375-s001.pdf-1-Shared_genes_10_degree-10_betweenness
Genes (26): MAPK14, SUMO2, PTPN11, VCF1, JAK1, VCAM1, MTOR, MAPT, PRKRA, CEP55, RICTOR, SQSTM1, CAMK2D, PRKCZ, MT-ND2, INSR, USP28, SYNCRIP, ICE2, EGLN3, KEAP1, TP53, HNRNPR, IKBKG, ARRB2, BRD8

Column: ibj-27-375-s001.pdf-2-LRRFIP1
Genes (23): MTOR, IRAK3, GRB2, DOCK4, TGFBR2, VCF1, MAPK14, PTPN11, PXK, VCAM1, HNRNPA1, VPS13C, EGLN3, JAZF1, IKBKG, MAPT, SNW1, ARRB2, SKP1, KEAP1, CUL1, N4BP2L2, EP300

Column: ibj-27-375-s001.pdf-2-STK24
Genes (22): EHMT2, TGFBR3, CLTC, TGFBR2, ARRB1, GRB2, TNFRSF1A, PRKCZ, DLGAP4, PPP2CA, EGLN3, USP28, MBOAT1, CDK2, PTPN11, VCAM1, PARD6B, HTATSF1, CEP55, NLN, INSR, DYNLL1

Column: ibj-27-375-s001.pdf-2-VCAM1
Genes (23): ACTR2, CTTN, MAPK14, MYC, EGLN3, RIPK4, RPTOR, ARRB2, INSR, ILF2, GABARAPL1, STK24, ICE2, MAP1LC3B, KEAP1, CAMK2D, BRD8, CDK2, CDK13, PRKCZ, MAP1LC3A, IKBKG, ECHS1

Column: ibj-27-375-s001.pdf-3-5
Genes (58): KLF13, ESR1, CEBPB, RELA, ZFHX3, BCAT1, NR3C1, SPIB, APEX1, REL, PURA, AHR, RUNX1, POU2F1, E2F1, THRB, SREBF1, SP2, VDR, E2F6, SRF, ZNF148, N4BP2L2, SQSTM1, SNAI2, JUN, DLGAP4, FOS, MYC, ELK1, MAPK14, CREB1, NR1H2, LRRFIP1, ELK4, WSB1, REPIN1, ZBTB7A, HIF1A, TP53, NLN, ZNF281, FOXC1, NFKB1, UBTF, ETS1, THRA, TFAP2A, HNF4A, NFIC, GATA6, WT1, CDC42SE1, SP1, SMAD4, STAT3, IRAK3, YY1

Column: ibj-27-375-s001.pdf-3-5_betweenness
Genes (51): STAT3, E2F1, WSB1, GATA6, ETS2, SP1, PCBP1, YY1, LRRFIP1, NFIA, RUNX1, REPIN1, UPP1, ZNF281, REL, SMAD3, VDR, SREBF1, AHR, POU2F1, GATA2, ELK1, RARA, RELA, SRF, ELK4, SND1, CEBPB, HIF1A, ZBTB7A, ZFHX3, SPIB, ETS1, SQSTM1, NFIC, SMAD4, NR3C1, MAPK14, TGFB1, BCAT1, THRB, NLN, CDC42SE1, KLF13, CRTC3, FOXC1, THRA, IRAK3, TP53, CREB1, E2F6

Column: ibj-27-375-s001.pdf-3-5_closeness
Genes (53): BCL6, BMP4, NR2F1, DNMT1, PCBP1, MEF2A, SP3, EMSY, TCF4, E2F7, NFIA, CRTC3, IRF3, RARA, CACYBP, BCAT1, VDR, SND1, NR3C1, JMJD1C, IL6, NFATC3, ATF4, ETS2, POU2F1, BRD4, TP53, EP300, PPARG, IL1B, UPP1, TMEFF2, SMAD3, LRRFIP1, CEBPB, LYST, SREBF1, CDKN1A, PRDM1, TEAD2, KLF3, GATA2, SQSTM1, TGFB1, HDAC2, AKT1, PPARA, AHR, THRA, BMI1, EZH2, SMAD1, FOXC1

Column: ibj-27-375-s001.pdf-3-Shared_genes_5_degree-5_betweenness
Genes (30): AHR, LRRFIP1, ETS2, TMEFF2, LYST, VDR, PRDM1, SND1, FOXC1, THRA, TGFB1, CACYBP, SQSTM1, PCBP1, SREBF1, SMAD3, CRTC3, POU2F1, NR3C1, EZH2, RARA, MEF2A, TCF4, PPARG, UPP1, TP53, CEBPB, BCAT1, GATA2, NFIA

Column: ibj-27-375-s001.pdf-4-5
Genes (45): GRAMD1A, TMEFF2, SND1, RXRA, PRDM1, FOXA1, RUNX2, NFYA, RARA, POU2F2, SPI1, CEACAM1, NFIA, MTF1, UPP1, SREBF2, SNAI1, HINFP, IRF1, TGFB1, MCMBP, FOXL1, CRTC3, ZBTB16, EZH2, H3-3A, CEBPD, SOX9, BRCA1, MYB, ETS2, PCBP1, HOXA5, IRF2, HOXD9, CBFB, SLC11A1, KLF4, MYCN, ARHGAP26, EGR1, SAMD9L, LMO2, CDK13, TCF3

Column: ibj-27-375-s001.pdf-4-5_betweenness
Genes (40): TCF3, TFAP2A, CEBPD, CEACAM1, CACYBP, ESR1, PURA, UBTF, WT1, POU2F2, PPARG, TMEFF2, SAMD9L, CDK13, LMO2, PRDM1, JUN, NFKB1, ARHGAP26, HP, MCMBP, MTF1, MEF2A, BCL6, HNF4A, FOS, TCF4, EZH2, ZNF148, DLGAP4, H3-3A, N4BP2L2, SNAI2, APEX1, SLC11A1, SP2, MYC, GRAMD1A, LYST, ZBTB16

Column: ibj-27-375-s001.pdf-6-5_closeness
Genes (39): METTL2A, SLC10A5, ATP11C, FAM111B, SPOPL, C3orf62, TRIM59, ZNF774, LRIT3, STING1, ZNF429, C5orf34, ZNF445, CHSY3, SVBP, KIF24, FAM174A, OVCH1, ZNF260, FOXD4L3, NRBP2, MIGA1, SBSN, AMIGO2, S1PR3, RBM43, USP50, H2AC21, LRRC37A3, DPPA3, ZNF699, NDUFS7, RAB43, BMP8A, ZNF568, FBXW10B, ZNF773, RAB15, ZDHHC21

Column: ibj-27-375-s001.pdf-7-5
Genes (58): REPIN1, WT1, RUNX1, SPIB, TCF7L2, POU2F1, E2F1, CEBPB, ELK4, HMGA1, AHR, SRF, NR3C1, MYCN, MAPK14, TFAP2A, ESR1, TGFBR3, SP1, STYX, SYNCRIP, ZNF281, FOXC1, ZFHX3, YY1, E2F6, ETS1, MYC, PURA, VCF1, NFKB1, STAT3, ARL4C, SLC25A36, UBTF, RORA, ELK1, ZNF652, KLF13, RELA, SMAD4, ZBTB38, ATM, HNF4A, RBPJ, GATA6, REL, NFIC, FOXO3, TMEM106B, TP53, CXCL5, ZBTB7A, KLRD1, HIF1A, PTGS2, CREB1, ACTR2

Column: ibj-27-375-s001.pdf-7-5_betweenness
Genes (51): SP1, PURA, REPIN1, RUNX1, STYX, NFIC, ELK4, YY1, PXK, SRF, E2F1, UBTF, MYC, SLC25A36, TMEM106B, ACTR2, CXCL5, TP53, FOXC1, E2F6, TFAP2A, REL, SYNCRIP, TCF7L2, ZBTB7A, RELA, STAT3, POU2F1, RORA, NR3C1, MAPK14, SPIB, GATA6, SMAD4, MYCN, RBPJ, ARL4C, ZFHX3, PTGS2, ESR1, ETS1, CREB1, ZBTB38, HMGA1, TGFBR3, ZNF281, KLRD1, ELK1, HIF1A, ZNF652, KLF13

Column: ibj-27-375-s001.pdf-7-Shared_genes_5_degree-5_betweenness
Genes (49): REL, ELK4, YY1, ETS1, ACTR2, SYNCRIP, PTGS2, TGFBR3, HMGA1, TMEM106B, TP53, ZBTB38, HIF1A, NFIC, ZFHX3, FOXC1, RORA, AHR, RICTOR, FOS, MAPK14, POU2F1, CEBPB, NFKB1, E2F1, SMAD4, MYC, TCF7L2, FOXO3, KLF13, RBPJ, RELA, SP1, HNF4A, STAT3, ARL4C, VCF1, SLC25A36, USP28, ZNF652, MYCN, CXCL5, SRF, RUNX1, EP300, CTNNB1, UBTF, SPIB, JUN

Column: ibj-27-375-s001.pdf-8-5
Genes (28): SREBF1, EGR1, EP300, FBXO9, PXK, NR1H2, MTF1, FGFR1OP2, MAX, RICTOR, HNRNPR, PSMF1, THRB, STAT2, FOS, SYTL2, PPARA, USP28, SNAI2, APEX1, POU2F2, CTNNB1, P2RY10, KLF12, TEAD1, JUN, ZNF148, CREBBP

Column: ibj-27-375-s001.pdf-8-5_betweenness
Genes (24): STAT2, ZNF148, HNRNPR, RICTOR, WT1, ATM, HNF4A, JUN, USP28, AHR, MAX, FOS, VCF1, PSMF1, NFKB1, FBXO9, CTNNB1, CEBPB, MTF1, FOXO3, THRB, EP300, FGFR1OP2, RAD21

Column: ibj-27-375-s001.pdf-8-5_closeness
Genes (21): CTNNB1, TCF7L2, PURA, PPARA, EP300, RUNX1, ZBTB38, RICTOR, JUN, ARL4C, SPIB, CEBPB, PTGS2, KLF4, MYCN, HNF4A, FOS, SLC25A36, FOXC1, TMEM106B, VCF1

Column: ibj-27-375-s001.pdf-8-Shared_genes_5_degree-5_betweenness
Genes (7): NR3C1, ATM, PURA, ESR1, GATA6, ZBTB7A, CREB1

Column: ibj-27-375-s001.pdf-9-ZBTB16
Genes (8): SREBF2, HOPX, JAZF1, HINFP, RARA, RAD21, TCF3, IL2RB

Column: ibj-27-375-s001.pdf-9-miR-130b
Genes (9): CXCL5, AHR, SMAD3, UBTF, KLF13, ATM, ZFHX3, SNAI2, USP28
